Source: Rummagene, which extracts columns of genes from supplementary tables. Genes are given as human symbols even where the study used another organism, and not in the table's order.

Genes (46): JADE2, KCNU1, ZNF101, VIL1, VEGFA, TET2, L3MBTL3, EVI5, PCSK1, IRS1, MAP4, ABO, KLF3, CYTL1, MAFF, GCKR, TNFAIP8, CALCR, CPEB4, OPTC, TCEA2, EMILIN2, MFHAS1, ARL15, SETBP1, ATP1B2, RBMS2, CITED2, PEPD, TCF7L2, NCR3LG1, TSC22D2, FAF1, SLC22A3, LYPLAL1, PDE3A, HOXC6, EML3, MRAS, AOC1, SLC2A2, TRIM47, BCL2, PIK3R1, KLF14, R3HDM1
Column: 41591_2025_3931_MOESM2_ESM.xlsx-Supplementary_Table_5-Unnamed_2

Genes (61): KCNU1, CYTL1, LGR4, SLC39A8, SLC22A3, GCKR, INHBC, DAGLB, EVI5, PLEKHG1, STK36, TET2, CITED2, NCR3LG1, MTOR, ZNF101, TCF7L2, UGT1A1, CSK, PDXDC1, MACROD1, ARL15, DNAH10, FAF1, MAP4, PIK3R1, RPS6KA5, RIN3, CPEB4, KLF3, EFCAB13, PEPD, NT5C2, CDKAL1, EML3, AKAP6, EYA2, CDC123, FAM13A, ARAP1, CALCR, JADE2, TRIB1, JAZF1, ATXN2, MRAS, FNDC3B, SLC2A2, BRD3, ITPR2, TNFAIP8, ADCY9, PCSK1, TCEA2, SETBP1, ADCY5, MCM6, PDGFC, BCL2, TOMM40, L3MBTL3
Column: 41591_2025_3931_MOESM2_ESM.xlsx-Supplementary_Table_5-Unnamed_5

Genes (334): SERPINA4, IL2RA, CCN5, PRG2, VPS37A, PTRHD1, LAYN, TP53I3, CD93, CFHR5, ATRAID, ANGPT1, KYNU, TIMP4, PTH, EPHB4, CCL28, ANGPTL3, DAAM1, IL1RN, LMNB2, CD226, EFNA1, IGDCC4, ENTPD5, ACAN, PCDH9, DLK1, GMPR2, VASN, NPPC, IDUA, FGA, CDH5, RGMA, SELPLG, HLA-A, SBSN, PLA2G2A, GGT1, GFRAL, IGFBP3, APOA1, CCN2, PDGFA, RNASE6, TGFBR2, TIE1, ITGA6, SERPINE2, CCL27, ADAMTS8, LEFTY2, MMP7, TGFBI, GYS1, CKAP4, LGALS9, CD248, ANGPT2, TOP1, NOS3, MYH9, APOE, TAFA5, CHRDL2, CLEC10A, LRRN1, PRKRA, MUC13, PRND, SELE, GHR, SUSD1, PNMA1, CXCL5, SELP, APOC1, C1orf56, SNCA, PRSS2, CFD, NRP2, BPIFB1, CLMP, FAP, CELA2A, LATS1, ADAMTS15, FGL1, ERBB3, SIT1, CNTN1, MXRA8, ITGB6, IL1R2, LRRC37A2, TFPI2, GHRL, MAMDC2, CXCL6, THY1, PODXL, CALB2, PTH1R, GIMAP7, LAIR1, INHBB, LILRA5, MIA, BSG, CLEC1A, PAG1, IGFBP1, GALNT2, GM2A, PBXIP1, NAAA, AGRP, PALM2AKAP2, MASP1, TEK, DPT, MANSC1, CD83, VMO1, RNASE4, CPA1, FABP4, PLAUR, B4GAT1, NHERF2, ADAM12, ADM, NPY, SERPINA12, PM20D1, LAMP2, FGF5, PLXDC1, UMOD, CD84, CD70, GAS6, LAMP3, LDLR, PSPN, SERPINE1, PTPRF, MST1, CD74, CD300E, TNFRSF21, CTHRC1, LRP1, VSIG4, SNAP25, CFB, LEP, TIMD4, ADAM8, TF, AGER, PIK3IP1, IL6, HHEX, FSTL1, PEPD, SHBG, AHNAK2, TNR, ITPR1, ACHE, SSC5D, PDGFB, BTN3A2, GLB1, TNFRSF1B, GPIHBP1, OBP2B, AMIGO2, TMPRSS5, ENTPD2, C7, MEGF10, RNASE1, ITIH3, SERPINC1, COL15A1, ANGPTL4, WFIKKN2, FGF21, NFASC, COLEC12, BCAN, SYTL4, VEGFC, CD207, CD55, CD99L2, MLN, CLEC4M, CTSF, SPOCK1, PKD1, THBS2, B2M, CA4, CSF2RB, BDNF, TNFRSF1A, CD59, ENO3, SPARC, ACVRL1, CCDC80, CEACAM6, RTBDN, TNFRSF4, SHISA5, SORT1, SPON2, PF4, TNC, DNAJC6, TTR, PROK1, HEG1, TNFRSF10B, CKB, C9, CNTN3, CHRDL1, HS3ST3B1, CPQ, ASGR2, CPB1, IGFBP2, SCLY, STK11, COL6A3, SERPINA5, DPP6, NCAM2, VSNL1, CCN1, APOF, ANGPTL7, LTBR, CD300C, NPPB, LGALS1, CHMP6, DSG2, PCDH7, CLEC14A, LBP, MSTN, HAVCR2, AHNAK, ICOSLG, YAP1, GCG, TGOLN2, PTN, DNAJB1, ENPP5, CD300A, EFEMP1, COCH, DNER, REN, RET, PRSS22, ENPP2, PLTP, GNPDA2, LGALS4, HMOX1, ACY1, PNLIPRP1, PSAPL1, ENPP6, ADIPOQ, CRTAM, CX3CL1, LRG1, CD99, EDA2R, CSF1, CD209, CD300LG, CXCL13, MFGE8, CTRB1, HYOU1, MRC1, C8B, DKK1, CD63, MFAP4, ATRN, NIT1, DPP10, VWF, MCAM, ALPI, ABO, FOLR3, HSPG2, THBD, CD38, FOLR2, PALM, RBP7, FSTL3, CBLN4, TMPRSS15, CD302, DLL1, NCS1, ITIH4, CRIM1, ADAMTS13, CEMIP2, GP5, PLA2G7, LPL, SCN4B, TMEM106A, BTN2A1, PLA2G10, MME, NCAM1
Column: 41591_2025_3931_MOESM2_ESM.xlsx-Supplementary_Table_18-Unnamed_3

Genes (335): BTN3A2, FGF5, MEGF10, PIK3IP1, CCDC80, PLA2G2A, PLTP, LGALS4, COL15A1, LEP, COLEC12, CKB, RGMA, SUSD1, TGFBR2, TNFRSF21, NFASC, NRP2, HAVCR2, STK11, ADAMTS15, FOLR2, RTBDN, CXCL6, LEFTY2, PCDH9, NIT1, AHNAK, CBLN4, CEMIP2, PTH1R, MXRA8, PBXIP1, TNFRSF1A, ADAM12, SBSN, CXCL13, PNLIPRP1, GHRL, FSTL1, DPP10, MAMDC2, PAG1, HEG1, LRRC37A2, SPARC, ENTPD5, RET, FOLR3, WFIKKN2, CHMP6, B4GAT1, SELPLG, PROK1, CFHR5, PTH, THBD, GNPDA2, APOC1, ENPP6, MIA, CD55, ITIH4, PTN, LAMP2, DPP6, ATRAID, ALPI, GALNT2, GM2A, THY1, GFRAL, IGDCC4, PODXL, C9, PALM, CCN5, CD300E, MFAP4, ACY1, CD38, CD83, TGFBI, DAAM1, CCN1, HMOX1, GMPR2, IGFBP3, ACAN, PTPRF, TNC, CFB, KIR2DL2, ITGA6, MCAM, TMPRSS5, LILRA5, ANGPTL4, LMNB2, MST1, IGFBP1, NPY, VPS37A, FAP, ADAM8, CNTN1, CD302, PRG2, LAMP3, GPIHBP1, GAS6, LAIR1, CD63, LATS1, VASN, SERPINA12, C8B, SERPINE1, SERPINE2, MME, SNAP25, NPPC, TOP1, CD207, TNR, CRIM1, ACHE, FGA, LGALS1, BDNF, BTN2A1, CD84, PCDH7, IL1RN, SIT1, ATRN, NCS1, ADM, PRSS2, RBP7, IGFBP2, DLL1, SPON2, RNASE6, TIMP4, TIE1, MANSC1, CD99, CTSF, ITPR1, NCAM1, PLA2G7, SELP, PF4, HLA-A, VSIG4, CCL28, GGT1, TGOLN2, ASGR2, CD300A, SCLY, PLAUR, CFD, PLA2G10, SCN4B, HYOU1, ENTPD2, DNAJB1, VSNL1, TMEM106A, CELA2A, PM20D1, CLEC10A, CHRDL1, PRKRA, CD300LG, DLK1, MASP1, PSAPL1, SYTL4, FABP4, EFEMP1, NCAM2, MLN, MFGE8, GP5, SORT1, CA4, TNFRSF1B, FGF21, LTBR, SSC5D, VWF, BCAN, CRTAM, SERPINA5, CTRB1, PRND, MUC13, AHNAK2, ITIH3, ICOSLG, SHBG, CD248, AGRP, YAP1, COCH, CPB1, ANGPT2, INHBB, CD74, GIMAP7, GYS1, GHR, SHISA5, ADAMTS13, CEACAM6, FSTL3, PKD1, ENO3, ADIPOQ, TP53I3, EFNA1, CKAP4, EDA2R, ERBB3, PSPN, LRRN1, KYNU, APOA1, CD59, IDUA, IL6, CPA1, PRSS22, APOF, CD99L2, LBP, CLEC4M, ENPP5, ABO, NOS3, MSTN, MRC1, SERPINA4, AGER, VMO1, DNAJC6, TNFRSF4, UMOD, CX3CL1, GCG, CD300C, TEK, CALB2, OBP2B, MMP7, PALM2AKAP2, HSPG2, LGALS9, SELE, DPT, TIMD4, APOE, ACVRL1, DSG2, SERPINC1, THBS2, CD93, RNASE1, TF, MYH9, PDGFA, LDLR, CPQ, CD209, DKK1, DNER, CTHRC1, ITGB6, SPOCK1, CHRDL2, CSF2RB, REN, NAAA, TFPI2, TNFRSF10B, GLB1, PEPD, NHERF2, IL2RA, CLMP, VEGFC, TTR, FGL1, PLXDC1, ANGPTL3, NPPB, SNCA, LRG1, HHEX, CD226, ENPP2, CLEC14A, LPL, PNMA1, TMPRSS15, CLEC1A, CXCL5, EPHB4, AMIGO2, TAFA5, BSG, CCN2, LAYN, PTRHD1, IL1R2, COL6A3, ADAMTS8, CD70, CCL27, CNTN3, LRP1, C1orf56, RNASE4, BPIFB1, HS3ST3B1, CSF1, ANGPTL7, C7, ANGPT1, B2M, CDH5, PDGFB
Column: 41591_2025_3931_MOESM2_ESM.xlsx-Supplementary_Table_18-Unnamed_4

Genes (830): MMP1, LAMP1, SERPING1, CES1, NCAM1, KLB, IGDCC4, INSL5, SERPINI2, MZB1, GIMAP7, NRCAM, SCN4B, MEGF10, MME, RBPMS2, PRKRA, LRIG1, CCL16, FAM3D, CD207, ITGB1, KHK, BACC1, EIF2S2, STK11, ULBP2, CD99L2, PILRA, GBP1, CD14, SPOCK1, GDNF, THOP1, TGFBR2, ATP5IF1, XCL1, VEGFD, CRNN, BRK1, CGA, GCG, COLEC12, GZMA, KIAA0319, GALNT10, KYNU, DKK1, PTPRB, ATRAID, HSPG2, CRIM1, CD200R1, MST1, TFPI, CDHR5, CPB1, CGREF1, MYH9, FCRL5, ROBO1, TIMD4, DTYMK, FSTL3, MATN2, PTS, LRRC37A2, BMPER, SNU13, IL2RA, ICAM5, MXRA8, EPHA1, WDR46, PPP1R12A, CD74, IL1R2, ACE2, CUZD1, DPEP2, STX7, PCDH17, CD160, PCSK9, CD84, HNMT, ADGRE5, HEG1, SNCG, MMP9, CCL5, CRLF1, ITGAV, CD63, ACHE, NIT2, HEPH, CDH15, CX3CL1, IFI30, FURIN, GPRC5C, SART1, CXCL17, S100A4, NECTIN1, CEMIP2, GLA, LGALS1, CELA2A, LIFR, PM20D1, CLSTN2, B2M, PODXL, ANGPT2, LILRB4, IL18BP, REEP4, SORBS1, PDZK1, CNTN5, DCBLD2, TEK, AXL, RIDA, TSNAX, VWC2, ITGB2, TNFRSF8, SSC4D, ITIH3, CD300A, LY6D, MEP1B, LILRB1, CLEC4G, GPIHBP1, AHNAK, SSC5D, ASPN, ACADSB, ACY3, LAMP3, ENTPD6, EFNA1, SNCA, GPC5, ABO, CD300C, HMOX1, ADGRG1, THBS2, CCL28, CPQ, LGALS3BP, LGALS8, TFF3, FGFBP1, CD79B, FCAR, RNASE1, CNTN1, RTBDN, XPNPEP2, SUSD5, VNN1, CTHRC1, STC2, APOA2, HLA-A, FBP1, RBKS, LTBP2, MTDH, TOMM20, CLPP, GPR37, SFTPD, SCLY, KDR, OCLN, SLITRK2, PTGR1, CD300LG, TJAP1, THBD, CFC1, FABP1, SMAD1, CEACAM20, KLHL41, TIMP4, COQ7, PGF, MEGF9, CA4, TF, ANGPTL2, TNR, AMY2A, NPPB, HGFAC, BOC, CSF1, IL1RN, SELP, CKAP4, CTSE, INSR, PSPN, FCER2, SFRP1, CDH1, SLC39A14, VSTM2L, CLMP, APOA4, CRELD1, HS6ST2, GSN, CD93, PLIN1, PLA2G1B, CSNK2A1, DNAJB1, CLEC14A, MYBPC1, WFIKKN1, IL7R, GP2, LTBR, EGF, BSG, CTSF, DHPS, POMC, FGFR2, HRC, BTD, TP53I3, THY1, TGFBR3, IGFBP1, ADAMTS13, IL6, FGF23, GAS6, NHERF2, TCOF1, CALB1, DNAJA2, TRIM58, CKB, LPA, CD6, COL6A3, MBL2, CHCHD10, NECTIN4, GM2A, CLU, ERBB2, NDUFB7, NTF3, CTSD, NID2, CD83, EEF1D, CFI, FETUB, AP2B1, DUT, EPHB6, SIGLEC7, NPC2, BCHE, LAIR1, DCXR, CCN5, ALPI, PON3, LGALS4, F11R, THBS4, PLAT, APOF, EPHB4, WARS1, PVR, DKK4, CD34, DKK3, SETMAR, ITGA5, SIGLEC6, MAMDC2, SUSD2, YAP1, ABRAXAS2, HAO1, SNRPB2, ADIPOQ, ADAMTS15, LATS1, TNFRSF6B, TIE1, RBFOX3, SIT1, NECTIN2, BCR, SERPINA5, PRKAR2A, NPY, DSC2, LAYN, MMP7, MRC1, LRRC25, L3HYPDH, ST3GAL1, PSAPL1, PTPRZ1, KLK14, CC2D1A, AZU1, CD5L, GALNT3, CPM, KLRB1, BDNF, TLR1, SELPLG, LCAT, GDF2, ICAM2, GRP, EZR, THSD1, FUOM, CBLIF, NT5C1A, LAG3, CHGB, ICAM1, SMNDC1, PIK3IP1, KRT18, PON1, SDC1, ISLR2, NPHS1, FGA, ASGR1, PRSS2, ADGRG2, TGFBI, SYAP1, LEP, SHISA5, AHSP, SORT1, GNLY, AFM, CD80, TMPRSS15, F10, PRSS27, ERBB4, PRND, CDON, NELL1, FABP3, HSD11B1, IL16, LDLR, CFP, CLEC10A, CPA1, NFASC, CD5, RBP5, TRIM21, VSIG4, TNIP1, ADAMTSL4, LRG1, AGRN, GSTA3, GFRAL, PKD1, ADGRE1, LRCH4, TSHB, ADAM8, C1QTNF9, FST, ACAN, NOS3, TGOLN2, TNFRSF9, GOLM2, CHRDL2, MYL3, NCS1, FBLN2, BCAN, LRTM2, CD248, CD38, RAB27B, PLA2G2A, SORD, ADAM9, NXPH3, PAG1, CTSS, VSNL1, KAZALD1, CNTN3, SULT2A1, F3, CLSTN3, AOC3, STAB2, SNAP25, VAT1, HJV, HYOU1, MANSC1, PODXL2, ANGPTL7, RPE, PTPRH, HHEX, CILP, EPHA4, CNST, ENTPD2, PTPRM, C1orf56, SERPINE1, CLC, PHOSPHO1, GUSB, UNC5D, RECK, REN, TACSTD2, TFPI2, HEXIM1, PTH, TOP1, GRN, CD22, ADM, NPTXR, CCL27, FOLR2, SOD3, EVI5, CR1, PRAP1, ROBO4, GALNT2, MAN2B2, ADAM12, ITGB5, ANPEP, CSPG4, NOTCH3, TREH, SCG3, CCL3, DIPK2B, KYAT1, ERBB3, LPL, LRRN1, IKBKG, HSPA1A, HAVCR2, CDH5, CDHR2, CRIP2, RBP7, MIA, CEACAM19, DLK1, CCN1, PRTG, AGER, RBP1, EPHA2, PYY, ALCAM, APOM, CES3, AGRP, FABP4, ITGB6, PROS1, GH1, REG4, GSTA1, MERTK, IL18R1, AMBP, FES, CCN2, AMY2B, RNASE3, CCDC80, SLITRK1, MFGE8, CDH2, MUC2, GNPDA2, SCGB3A1, OMG, DGCR6, LRRC59, CA14, DPP10, FCAMR, RNASET2, IFNGR1, PTPRR, SPINK2, NTRK3, ACOX1, CXCL13, PPY, ADGRE2, PECAM1, CD300E, MUC13, FABP6, CTSB, SCARB2, IL32, SERPINE2, PAMR1, CD8A, OXT, ADAM15, PCBD1, NBN, VASN, HS3ST3B1, PRRT3, TNFRSF1A, B3GNT7, ANGPT1, NRP2, CEACAM6, OBP2B, ATG16L1, MVK, CFB, FLT4, CEACAM8, GALNT7, SEMA4C, CD209, RSPO3, ANGPTL3, PLAU, C1QTNF5, BCAM, PALM, DDR1, GMPR2, UMOD, CORO1A, CD163, EIF4G3, CCL25, RNASE6, FAM20A, TNFRSF17, ELN, PRCP, DLL1, NFAT5, ADAMTS8, PCDH9, PIBF1, JCHAIN, LGALS9, APOD, CSF1R, CHRDL1, RNF149, TNFRSF11A, EFEMP1, CDH3, LEPR, PDCD6, PLTP, CD4, L1CAM, DSG4, MIF, PTPRF, GHR, CD2AP, SHBG, APOE, SYTL4, NPPC, PEPD, ACY1, CNTNAP2, ESM1, C1RL, SNAP29, ROR1, ADA2, PLAUR, FUT1, PLXNA4, TCTN3, CLEC4A, VEGFA, CD27, SEPTIN3, VWF, CTRB1, VMO1, SERPINA6, PSG1, GFRA2, BST2, NCR3LG1, FTCD, HGF, AGR3, VWC2L, BGLAP, TNFRSF1B, IL3RA, PRG2, CRTAM, IL18, CNDP1, ENTPD5, ING1, CD164, LAMP2, ADGRD1, HS6ST1, SCGB3A2, ITGBL1, TNFRSF21, MASP1, CFD, ATRN, ADH4, RELT, MOCS2, ENPP6, SKAP1, SERPINA11, CD28, SBSN, GYS1, IGF2R, SERPINA12, CD58, LRP1, RTN4R, C9, MB, PROC, FOXJ3, LILRA5, GHRL, ASAH2, BMP10, F11, FGF5, SELE, BAIAP2, DMP1, CCL21, CHMP6, ERMAP, UPB1, PRSS8, ENO3, PALM2AKAP2, IGFBP2, CA6, RPL14, CLUL1, IL5RA, PHYKPL, ALDH1A1, IDUA, MLN, SERPINA4, INHBC, GPD1, SPINK8, WFDC12, SPINK5, LIPF, PGLYRP1, KLK6, CD200, PF4, CST6, LILRB2, SEZ6L, FASLG, CPA2, CHGA, SPARCL1, MOG, FMNL1, SIRPB1, FGFBP3, SLAMF8, GAL, IGFBP3, TNC, KIT, APLP1, TNFRSF10B, PDGFA, CLEC4D, DAAM1, CD302, GP1BA, DPT, TNFSF10, CFHR5, HSD17B14, FUT8, TTR, HPGDS, IL17RB, ITIH4, NOMO1, IGF1R, NRP1, IGSF9, VEGFC, EDIL3, KITLG, HEPACAM2, FGF21, PILRB, ADH1B, BPIFB2, BPIFB1, B4GAT1, ZCCHC8, SERPINF2, IGSF3, CST3, NAGA, RGMA, OSM, VPS37A, TMPRSS5, POSTN, SIGLEC1, SEZ6L2, COL15A1, SKAP2, RET, BIN2, TXNRD1, MATN3, SEPTIN8, PLA2G7, OPTC, CD99, CDH17, MSTN, MCAM, SERPINF1, CTSC, MET, ART3, SERPINC1, CSTB, FYB1, TNFRSF19, WFIKKN2, KAZN, CCER2, CSF2RB, FAP, SDHB, NCAN, VCAM1, GGT1, PLA2G10, CXADR, ACVRL1, FSTL1, PCDH7, GDF15, ADAMTSL2, CRISP2, CBLN4, NCAM2, LGALS3, FGL1, RABEP1, BTN2A1, SUSD1, PSAP, PLG, APOC1, ZHX2, DPP6, APOA1, VEGFB, MMP3, CLEC4M, PYDC1, HNRNPK, HSPB6, CREG1, DSG2, APCS
Column: 41591_2025_3931_MOESM2_ESM.xlsx-Supplementary_Table_19-Unnamed_3

Genes (833): FURIN, ERMAP, BAIAP2, CD22, FETUB, HMOX1, PODXL, PTPRZ1, PLAUR, DUT, DHPS, CEMIP2, CFD, MLN, SOD2, THOP1, LAMP1, IL1R2, CCN5, SORBS1, BTN2A1, HHEX, LAG3, FGFBP3, VEGFD, EIF2S2, RNASE1, CRELD1, CX3CL1, APOA2, PLTP, MATN2, MUC13, L1CAM, LEP, CD300E, CLEC10A, LRRC37A2, ACAN, CHGA, ATRN, NECTIN1, MAN2B2, LTBP2, TOP1, PALM2AKAP2, CKAP4, UPB1, ICAM2, DKK4, PTPRR, IGSF3, APOE, LGALS1, HSPA1A, LAIR1, PRTG, UNC5D, DCBLD2, NT5C1A, SIGLEC7, ACHE, WFDC12, DLL1, XCL1, EPHB6, ADM, TNFSF10, BTD, EPHA1, SERPINF2, CD83, ITIH3, CST6, HSD17B14, ANGPTL7, RNF149, LILRB4, KLK6, CHMP6, TRIM58, CLMP, MET, GFRA2, ADGRE1, WFIKKN2, ATRAID, EFEMP1, PKD1, CD34, SMNDC1, MSTN, HSPB6, CPQ, CSNK2A1, FLT4, IL1RN, LY6D, REG4, COL15A1, CCL25, KAZALD1, RECK, PIBF1, LRCH4, CSTB, SNAP25, VMO1, SORT1, PTPRH, NCAN, CLUL1, NPHS1, GPD1, PPY, CCL27, COLEC12, ENTPD6, ADAMTS15, PPP1R12A, GPRC5C, HGF, NPY, FAM20A, PON1, F10, ITGB5, ISLR2, GRN, TNR, GSTA1, CD300C, GNPDA2, BACC1, TP53I3, BPIFB2, CD209, DPP10, CILP, GM2A, FCAR, ADGRG1, PRSS8, GH1, TJAP1, BIN2, RTN4R, TNC, MXRA8, SOD3, CD27, SKAP2, ULBP2, TIE1, CD38, CD63, CD5L, CD14, CDH1, DNAJB1, CLU, PRG2, PILRA, RBP5, IGF2R, POMC, SSC5D, BPIFB1, PTS, CLEC4M, CNTNAP2, KIT, CD6, MMP9, PTPRB, CELA2A, ICAM5, IGSF9, KYNU, CBLN4, CD80, LCAT, SFRP1, BMPER, HRC, SCGB3A1, ALPI, PTPRF, VEGFB, STAB2, WDR46, HS6ST1, IKBKG, KYAT1, CSPG4, RBP1, ERBB3, GSTA3, CD84, MMP1, ADH1B, ASGR1, CTSC, NTRK3, SERPINI2, RNASE6, PYY, CREG1, MOG, VWC2, CRLF1, CDHR2, F3, NOMO1, ROBO4, TCOF1, PDCD6, TGFBI, VEGFC, IGFBP1, OCLN, HGFAC, KIAA0319, CLC, CEACAM8, MUC2, NFAT5, MATN3, IL7R, APOF, SLAMF8, PLA2G10, CDON, RAB27B, AGRP, CD8A, C1QTNF5, CHGB, FUT1, GDF15, SIT1, CORO1A, HEPACAM2, ALDH1A1, F11R, CTSD, ACY1, TREH, ANGPT2, KLRB1, SUSD1, PRND, SCLY, ERBB2, SERPINC1, CPB1, SART1, TGFBR3, PTPRM, FGF23, CD5, ITIH4, NID2, ADAMTS8, PLAU, DSG2, CTHRC1, CNTN3, ANGPTL2, CFI, FMNL1, SPINK5, GMPR2, IL3RA, ADGRE5, MB, AHSP, OBP2B, PCDH9, TFPI2, SERPINF1, CRISP2, CD2AP, SNU13, SERPINA6, KITLG, ADAMTSL2, CD160, FGF21, INSL5, SCG3, VPS37A, CRNN, NPTXR, CPA2, TSNAX, HS6ST2, NELL1, GAL, YAP1, ADGRD1, HS3ST3B1, PVR, SELE, SIGLEC1, IL18R1, HSD11B1, ATG16L1, CTRB1, CD300A, VCAM1, MEP1B, FUT8, CXCL13, CNDP1, CLEC4A, ADAM8, GALNT10, LAYN, AZU1, LRG1, BMP10, HEG1, ZHX2, TNIP1, TNFRSF17, LRRC25, RELT, FASLG, NECTIN4, FGL1, CD164, EFNA1, EEF1D, CDH17, SUSD5, PODXL2, GNLY, CGA, IGDCC4, APLP1, VEGFA, LAMP3, LDLR, SCARB2, FAP, CTSS, CCL16, EDIL3, EPHA2, DTYMK, CEACAM19, PCBD1, ACY3, CD74, PF4, PAG1, REEP4, SYAP1, FYB1, FSTL1, PRSS2, FGF5, DIPK2B, POSTN, SELPLG, FGFBP1, SLITRK1, HEPH, BSG, CFC1, FABP6, S100A4, ADIPOQ, PCDH7, CLPP, GSN, SEMA4C, AGR3, SERPINA12, BDNF, CD99L2, FCAMR, PRAP1, ATP5IF1, CRIM1, GDNF, CSF2RB, BST2, TCTN3, CCER2, GBP1, DPT, PM20D1, ITGB1, RBP7, IL16, BCHE, NCS1, LAMP2, CRIP2, MIF, THBS2, CD28, TIMP4, SPINK8, CD300LG, MEGF10, SEPTIN8, GDF2, PSG1, CPM, EVI5, AP2B1, TNFRSF21, PRRT3, SERPING1, RPL14, ERBB4, CD302, SEPTIN3, CCL3, AXL, THBS4, INSR, APOM, C1orf56, FBP1, FGA, PTGR1, KRT18, GALNT3, TGOLN2, KLHL41, ACVRL1, ELN, BRK1, VNN1, CCL21, CTSE, VWF, LRIG1, CPA1, PIK3IP1, THY1, CD4, LIFR, TACSTD2, MEGF9, PECAM1, PCDH17, ADAMTS13, CD99, APOC1, MVK, GPR37, RBKS, SNCA, MME, AMBP, DKK3, FOXJ3, CCL28, ING1, NCR3LG1, SSC4D, LGALS9, CGREF1, RBPMS2, NIT2, FCRL5, IL2RA, FES, IFI30, ZCCHC8, FST, ENPP6, CHRDL2, MOCS2, SDHB, TIMD4, CTSF, B3GNT7, MIA, SEZ6L2, TF, CD163, VASN, B2M, PSAP, AOC3, NRP1, ADGRE2, APCS, NAGA, ADAMTSL4, FBLN2, ITGA5, CES1, DCXR, GPC5, CCN1, IGFBP3, NECTIN2, CES3, LILRB2, RNASET2, LGALS3BP, PLIN1, PLAT, CNST, EIF4G3, THSD1, TFPI, MYBPC1, ANGPTL3, CBLIF, TNFRSF6B, ABO, MST1, ART3, IFNGR1, VSTM2L, KDR, FAM3D, CDH15, EGF, ROR1, MFGE8, IL6, ABRAXAS2, PROC, NFASC, ADA2, PRKAR2A, LRP1, PLA2G1B, NXPH3, OPTC, SEZ6L, LILRB1, PGLYRP1, CFB, RABEP1, LTBR, AMY2B, PCSK9, WARS1, PRSS27, MYH9, IGFBP2, CD200R1, BGLAP, CRTAM, CNTN5, SIGLEC5, PLXNA4, SULT2A1, AHNAK, EPHB4, KHK, NCAM2, GYS1, ADH4, ACADSB, SKAP1, GALNT2, IL17RB, APOA1, AFM, SERPINA5, DKK1, ANPEP, LPA, F11, TMPRSS5, OXT, SELP, MMP3, ENTPD2, SIRPB1, CALB1, TXNRD1, DNAJA2, CEACAM6, ADAM9, SDC1, JCHAIN, ACE2, PLG, APOD, NPC2, GUSB, STC2, CCDC80, LRTM2, MCAM, OMG, WFIKKN1, ENO3, SNCG, GALNT7, TGFBR2, FUOM, TNFRSF10B, TNFRSF9, GZMA, CDH5, HSPG2, C9, IL5RA, GRP, CTSB, RBFOX3, RIDA, HEXIM1, GHR, FABP1, STK11, CSF1R, CDHR5, STX7, NDUFB7, VSIG4, TTR, GIMAP7, CHRDL1, PHYKPL, LGALS4, MYL3, RGMA, VWC2L, HLA-A, GFRAL, SERPINE2, PSAPL1, TLR1, THBD, FSTL3, MRC1, CD93, SPINK2, SUSD2, HAVCR2, VAT1, PDGFA, ENTPD5, HNRNPK, ST3GAL1, RSPO3, SIGLEC6, GAS6, CXCL17, DMP1, FOLR2, ACOX1, LPL, ASAH2, CA6, NCAM1, B4GAT1, CUZD1, MMP7, MBL2, LGALS8, SMAD1, KLK14, LEPR, NTF3, DSC2, SYTL4, CST3, PLA2G7, IDUA, CDH3, C1RL, CLEC4D, OSM, PROS1, DAAM1, INHBC, FCER2, CCN2, SCGB3A2, LATS1, GPIHBP1, ITGAV, PILRB, DGCR6, IGF1R, LRRC59, L3HYPDH, SETMAR, NOTCH3, DSG4, PEPD, MANSC1, MASP1, TNFRSF1B, CR1, CXADR, BOC, TSHB, FGFR2, SBSN, HAO1, SLC39A14, NOS3, ITGB2, ADGRG2, ALCAM, IL32, NPPB, SERPINA4, GP1BA, GP2, NBN, TNFRSF19, HNMT, BCR, CA14, IL18BP, KLB, FABP3, MAMDC2, CA4, HYOU1, LGALS3, PYDC1, TNFRSF8, ICAM1, CD79B, CEACAM20, SNRPB2, BCAN, RPE, ADAM15, FTCD, CFHR5, TFF3, SERPINE1, MTDH, KIR2DL2, SCN4B, SHBG, VSNL1, PHOSPHO1, XPNPEP2, EPHA4, TOMM20, LRRN1, MZB1, TNFRSF1A, ITGBL1, AMY2A, ESM1, GCG, ADAM12, NRP2, CC2D1A, PDZK1, LILRA5, EZR, SLITRK2, CSF1, PRKRA, CD200, CNTN1, SHISA5, SFTPD, PRCP, PSPN, DPP6, DLK1, SNAP29, SPARCL1, HJV, COQ7, PAMR1, CKB, PGF, FABP4, CD58, PLA2G2A, ASPN, PON3, TEK, AGRN, TRIM21, CLEC14A, ITGB6, HPGDS, UMOD, SORD, CDH2, BCAM, SPOCK1, TMPRSS15, CFP, AGER, PTH, CD248, SERPINA11, LIPF, CD207, ANGPT1, GOLM2, CLEC4G, C1QTNF9, KAZN, CHCHD10, REN, PALM, RET, APOA4, RNASE3, GLA, NPPC, GGT1, GHRL, COL6A3, DDR1, IL18, MERTK, CLSTN2, NHERF2, NRCAM, CLSTN3, DPEP2, RTBDN, ROBO1, CCL5, TNFRSF11A
Column: 41591_2025_3931_MOESM2_ESM.xlsx-Supplementary_Table_19-Unnamed_4

Genes (80): APEH, MAST4, ZDHHC5, ROM1, MED19, CTSS, PPP3R1, HELLS, ZFP36L2, RHOC, MOV10, CMSS1, USP3, MST1, MLXIPL, PEPD, MKRN2, ZFHX3, FBN1, PNO1, PCSK1, UBASH3B, TIMP4, ZNF664, THBS3, ADCY3, MAPT, LDB1, WBP2, HLX, EML3, EMILIN2, PLEKHM1, SLC25A37, MRAS, REEP3, SMG6, CXXC5, ST7L, LRRC37A, CENPW, TBC1D12, RCC1L, EVI5, MYBL1, BAIAP2L2, TBKBP1, IRS1, RSPO3, SLC2A4RG, NID2, SEMA3F, HIC1, SRR, CASP9, MAFF, PNPLA2, KANSL1, FAM13A, PIK3R1, TNFAIP8, BNC2, CRHR1, PPARG, PNPO, SF3A1, MEF2D, RMI1, FTO, PBX1, CSK, ARNT, NPEPPS, JMJD1C, GPRC5B, RBMS2, CLIP1, SENP2, SLC22A3, YWHAB
Column: 41591_2025_3931_MOESM2_ESM.xlsx-Supplementary_Table_21-Unnamed_1

Paper: PMC12618246
